Paper: PMC13536677
Source: Rummagene, which extracts columns of genes from supplementary tables. Genes are given as human symbols even where the study used another organism, and not in the table's order.

Column: v1.xml-Table_3-Armored_Cytokines
Genes (6): CD19 DLL3 IL10 IL15 IL18 MSLN

Column: v1.xml-Table_4-Target
Genes (5): CD19 CD22 GPC3 TACSTD2 TNFRSF17
